Source: Rummagene, which extracts columns of genes from supplementary tables. Genes are given as human symbols even where the study used another organism, and not in the table's order.

Genes (264): ABCC5, ACBD4, ACD, ACTMAP, ADAM15, ADD3, ADGRV1, AGER, ALDH4A1, ALG2, ANKHD1, AP1G2, AP2S1, AP3D1, APBB3, APH1A, ARFIP2, ARL16, ASAH2B, ATP5F1C, ATXN2L, B4GALT2, BCAN, BEX4, BOLA3, BRCA1, BRD9, C19orf25, CAMTA2, CCDC106, CCDC78, CCDC88B, CCNL2, CD33, CDC27, CDCA3, CDK11A, CENPT, CEP135, CERCAM, CHMP2A, CHTF18, CIAO2A, CLEC18B, CLSPN, CLTCL1, CMBL, CNPY3, COASY, CPNE7, CRACR2B, CSMD1, CUX1, CXXC1, CYB561, DCAF16, DCTN2, DDHD2, DENND4C, DGKQ, DIP2A, DLG1, DNAJA2, DNASE1, DPH5, DRG2, DVL2, DYNLL1, DZIP3, EBPL, EDEM2, EEF1D, EFEMP2, EHMT2, EI24, ENOX2, ERCC3, ERGIC3, FADS3, FAM3A, FANCD2, FBXW5, FCRLB, FDPS, FXYD5, FYN, FYRD1, GATD3, GEN1, GNL1, GPR108, GSTT1, GUCD1, GUK1, HAUS7, HAX1, HDAC7, HDHD2, HINT2, HMBOX1, HNRNPD, HSD17B1, HSPBP1, ICAM5, IDUA, IFI27L1, IL17RB, IMMT, INF2, INO80E, IST1, ITGB1BP1, KDM4B, KIF14, KIFC3, KLHDC8B, KLHL17, LIMD1, LRCH4, LRSAM1, MAGEA2B, MAP3K7, MAP4K4, MAPK12, MAPT, MED24, METTL26, MICAL1, MLLT10, MPI, MRPL22, MSH5, MTA1, MTERF2, MTSS2, MUL1, MYBL2, MYL4, MYL6, MYRF, NACC2, NAP1L4, NCALD, NCAPH, NCOR2, NDOR1, NDRG3, NDUFS2, NDUFS7, NF1, NFYA, NGLY1, NKTR, NPIPB11, NRSN2, NSUN2, NTRK1, NUP214, OPLAH, ORAI2, PAXX, PCSK7, PGBD1, PGGHG, PHKB, PI4K2B, PICALM, PIEZO1, PILRB, PML, PPOX, PRPF38B, PSMG1, PTK2B, PTOV1, PTRH1, RAB4A, RBM18, RCCD1, RDX, REX1BD, RFNG, RHOT2, RIDA, RIPOR3, ROGDI, RPRD1A, RPS11, RTF1, RWDD4, RYR1, SEC22C, SERF2, SETD5, SH2D2A, SH2D3A, SLC2A8, SLC35H1, SLC36A4, SMCO4, SNAPIN, SNCG, SOD2, SPR, SSBP4, SSX3, ST6GALNAC4, STEAP3, STYXL1, SUN1, SUV39H1, SYVN1, TANGO2, TANK, TCEA2, TCF25, TCF7, TCIRG1, TEPSIN, TEX30, TFG, THTPA, TIA1, TLCD5, TMC6, TMEM127, TMEM143, TMEM14C, TMEM214, TMEM218, TMEM222, TNFAIP2, TNIP1, TPD52L1, TPR, TRABD, TRAPPC14, TRIM65, TRIP13, TSC22D4, TSEN15, TTI1, TTL, U2AF1, UBL7, UCKL1, ULK3, USB1, UXS1, VEGFB, VPS29, VPS41, WBP1, WDR27, WIZ, XRCC3, YIF1A, YWHAZ, ZBED5, ZFP41, ZFYVE19, ZNF41, ZNF557, ZNF561
Column: NIHMS1857929-supplement-6.xlsx-Bisbee_SF3B1_GENO_Diff_AS-Unnamed_1
Caption: events predicted to negatively impact protein expression in SF3B1+/K666N K562 cells treated with stattic (**Table S5**)

Genes (167): ABCC5, ABTB1, ACCS, ACSF2, ACTMAP, ACTR1B, ADSS1, AGPAT3, AKT2, ALG13, ANKH, ANKRD10, ANKRD33, ANXA2, AP1G2, AP5Z1, APBB3, APOM, ARFIP2, ARMCX6, ASB1, ATF7IP2, ATP5IF1, AURKB, BCL2L1, BCS1L, BTNL9, C1orf159, CCDC159, CCDC74A, CCDC78, CD46, CDK5RAP3, CENPO, CFAP410, CLEC18B, COASY, CRACR2B, CRELD1, CRTC1, CTU2, DGUOK, DNAJA2, DNAJB2, DPP7, DYNLL1, EEF1D, ERFE, FADS3, FAM219B, GLG1, GLYCTK, GMPPA, GPAA1, GSN, HAUS7, HAX1, HDAC7, HECTD3, HMG20B, HNRNPC, HSD17B1, HYI, IDUA, IL17RB, INO80E, INTS11, KIF7, KLC3, KLHL17, LHB, LMNTD2, LRSAM1, LZTR1, MAGEC1, MAP3K12, MAPK15, METRN, MLLT6, MRPL27, MSL3, MTERF2, MXD3, MXRA8, MYBL2, NAA38, NCBP1, NDOR1, NDUFS7, NFKB2, NTRK1, OBSCN, OPLAH, PGGHG, PGM3, PHC2, PIEZO1, PIF1, PILRB, PLAGL1, PLEKHG4, PML, PPP2R2D, PRKCZ, PRMT2, PTPRB, PXN, QTRT1, RAP1GAP, REST, RFNG, RIMKLB, RNF207, RPL32, RPRD1A, RPS15, RPS7, RYR1, SAXO2, SCYL1, SDC3, SERF2, SGSH, SIPA1L1, SLC25A37, SLC29A2, SLC75A1, SMC4, SNX1, STAG3, SUV39H1, SYTL1, TANGO2, TBC1D20, TCF25, TCIRG1, TFDP1, TGFB1I1, THTPA, TIGD6, TMC6, TMEM143, TMEM214, TMEM218, TMEM234, TMEM91, TNFAIP2, TPD52L1, TPR, TRAIP, TRIM11, TRIP13, TSC2, U2AF1, UBAC1, UCKL1, USP10, VAC14, VASP, VPS39, VPS9D1, WBP1, WDR27, XRRA1, ZFP41, ZNF142, ZNF692
Column: NIHMS1857929-supplement-6.xlsx-Bisbee_STATTIC_Diff_AS-Unnamed_1
Caption: events predicted to negatively impact protein expression in SF3B1+/K666N K562 cells treated with stattic (**Table S5**)

Genes (1573): AASDH, ABCA2, ABCA7, ABCA8, ABCC5, ABCD4, ABHD18, ABI1, ABI2, ABTB1, ACAA1, ACAD10, ACAD8, ACOT8, ACP1, ACSF2, ACSF3, ACSL1, ACSL3, ACTMAP, ACTR1B, ACTR5, ADAM15, ADAMTS14, ADAMTSL4, ADARB1, ADCK5, ADCY7, ADD3, ADGRB3, ADPGK, ADSS1, AFDN, AFMID, AGAP1, AGAP3, AGAP4, AGBL5, AGTRAP, AHI1, AKAP9, AKR1A1, AKR1B1, AKR1E2, ALAS1, ALDOA, ALG13, ALG2, ALG5, ALKBH6, AMBRA1, AMDHD2, AMHR2, AMT, ANK1, ANK3, ANKHD1, ANKLE1, ANKMY1, ANKRD10, ANKRD16, ANKRD17, ANKRD33, ANKS3, ANXA11, ANXA2, ANXA6, AOPEP, AP1G2, AP3D1, AP5Z1, APBB3, APLP1, APOBEC3D, APPL2, APRT, APTX, AQP10, ARAP1, ARFGAP2, ARFGAP3, ARFIP2, ARHGAP17, ARHGAP28, ARHGAP33, ARHGEF1, ARHGEF11, ARHGEF12, ARHGEF19, ARHGEF40, ARHGEF6, ARID5A, ARIH2, ARL16, ARMC10, ARMC6, ARMCX5, ARMCX6, ARPC1B, ARRB2, ARVCF, ASAH2B, ASAP2, ASIC4, ASL, ASXL1, ATF6, ATG16L1, ATG16L2, ATG4B, ATOSA, ATP11A, ATP11C, ATP2C1, ATP5F1D, ATP5MJ, ATP6AP2, ATP6V0B, ATP8B3, ATR, ATXN2L, AURKA, AURKB, AVL9, AXIN1, AZIN1, B3GALNT2, B4GALNT1, B4GALT3, B4GALT7, BABAM2, BAP1, BARD1, BAX, BAZ2A, BAZ2B, BBIP1, BBOF1, BBS4, BCAP29, BCAT2, BCL9L, BCLAF1, BCOR, BCORL1, BCS1L, BEND7, BICD1, BICDL1, BIN1, BOD1L1, BOK, BOLA3, BRD1, BRD10, BRD3OS, BRD8, BRD9, BRF1, BTBD10, BTBD2, BTD, BTN2A2, BTN3A1, BTN3A2, BUD23, C11orf24, C12orf76, C17orf75, C19orf44, C1orf116, C1orf159, C20orf204, C21orf58, C3orf18, C5orf22, C5orf63, C6orf52, C8orf58, CALCOCO1, CALML4, CALU, CAMK2G, CAMKK2, CAMTA2, CANT1, CAP1, CAPN12, CAPN15, CAPRIN2, CARD9, CARS2, CASP10, CASP9, CATSPERZ, CBLL1, CCDC106, CCDC112, CCDC116, CCDC12, CCDC136, CCDC14, CCDC150, CCDC159, CCDC18, CCDC180, CCDC186, CCDC24, CCDC43, CCDC57, CCDC66, CCDC74A, CCDC77, CCDC78, CCDC88A, CCDC88C, CCDC90B, CCDC91, CCDC92, CCM2, CCNE2, CCNK, CCT3, CD151, CD33, CD40, CD46, CD99L2, CDC42SE1, CDC45, CDCA3, CDH24, CDIPT, CDK10, CDK11A, CDK12, CDK16, CDK5RAP3, CELF1, CELF2, CELSR2, CENPA, CENPI, CENPT, CENPV, CEP104, CEP164, CEP295, CEP350, CEP41, CEP44, CEP57L1, CEP70, CEP95, CERCAM, CERS4, CFAP119, CFAP20DC, CFAP251, CFAP410, CHCHD6, CHD1L, CHD3, CHD6, CHEK2, CHP1, CHPF2, CHTF18, CHTF8, CIAO2A, CIAPIN1, CIB2, CKLF, CLASP1, CLBA1, CLCC1, CLN3, CLN8, CLTCL1, CNTRL, COA1, COASY, COL6A5, COMMD4, COPB2, COPS6, COQ3, COQ6, COX11, COX5B, CPNE7, CPSF7, CRACR2A, CRACR2B, CRCP, CRELD1, CREM, CRIP2, CRK, CROCC, CS, CSAD, CSAG1, CSGALNACT2, CSMD1, CSNK1E, CSTPP1, CTBS, CTNND1, CTNS, CUL5, CUL7, CUTA, CXXC1, CYB5R5, CYBC1, CYP20A1, D2HGDH, DALRD3, DAZAP1, DBF4B, DCAF10, DCAF16, DCAF17, DCAF8, DCAKD, DCLRE1C, DCTD, DCUN1D2, DCUN1D4, DCXR, DDIAS, DDR1, DDX11, DDX39B, DDX5, DECR1, DECR2, DEDD2, DEF6, DENND1A, DENND4C, DENND5A, DENND6B, DERL3, DET1, DFFB, DGKQ, DGKZ, DGUOK, DHPS, DHRS11, DHRS4, DHX34, DIP2A, DLG1, DLG5, DMTF1, DMTN, DNAAF3, DNAJB12, DNAJB14, DNAJB4, DNAJC10, DNAJC19, DNAJC21, DNASE1, DNHD1, DNMT3B, DOK1, DOK3, DONSON, DOP1A, DOT1L, DPAGT1, DPH2, DPH3, DPH5, DPH7, DPM1, DPY19L3, DPY30, DRC4, DROSHA, DSN1, DTNBP1, DTX2, DTX3L, DUSP22, DUSP28, DVL1, DVL2, DXO, DYNLL1, DYRK3, E4F1, EBPL, ECT2, EDC3, EDEM1, EDEM2, EEF1D, EEF2KMT, EFCAB14, EFHC1, EGFL8, EHMT2, EI24, EIF2AK4, EIF3E, EIF4G3, ELK1, ELMO2, ELMOD3, ELOC, ELOVL1, ELP2, EME2, EMID1, EML3, EMSY, ENO3, ENOSF1, ENTPD6, ENTR1, EPB41, EPB42, EPG5, EPN2, ERCC3, ERGIC3, ERMARD, ERRFI1, ESPL1, ESYT2, ETF1, ETV4, EXO5, EXOC3, EXOC6, EXOC7, EXOSC8, EZH1, EZH2, FAAP100, FAAP20, FAHD2B, FAM114A1, FAM133B, FAM135A, FAM13B, FAM178B, FAM193B, FAM219B, FAM227B, FAM3A, FAM53C, FAM76B, FAM78A, FANCA, FANCB, FANCL, FASTK, FASTKD3, FAXDC2, FBH1, FBXL13, FBXL3, FBXL4, FBXO22, FBXO25, FBXO44, FBXW11, FCGR2B, FCHO1, FCRLB, FCSK, FDPS, FDXR, FGD6, FGGY, FHAD1, FIGNL1, FKBP1B, FKRP, FLOT1, FLOT2, FLT3LG, FLVCR1, FMNL3, FN1, FNBP1, FOXM1, FRMD8, FRYL, FSTL3, FUT1, FUZ, FXR1, FYN, FYRD1, GABBR1, GABPB2, GABRE, GALNS, GALNT11, GALT, GATD1, GATD3, GBA2, GCFC2, GCLC, GDA, GDPD3, GEMIN8, GEN1, GGA1, GGCT, GGT1, GHDC, GIGYF2, GINS3, GIPR, GIT2, GK, GK5, GLI4, GLMN, GLYCTK, GLYR1, GMPPA, GNAS, GNPDA1, GOLGA2, GOLGB1, GOLIM4, GOLM2, GORASP1, GPBP1, GPC2, GPR108, GPR137, GPX4, GSTP1, GSTT1, GTF2A2, GTF2IRD1, GTF3C5, GTPBP10, GTPBP2, GTPBP3, GUCD1, GULP1, GUSB, GYG2, GYPB, H2BC11, HAGHL, HAX1, HCFC1R1, HCN3, HDAC10, HDAC11, HDAC6, HDAC7, HDDC2, HDDC3, HDHD2, HDLBP, HELLS, HEMK1, HEXD, HFE, HIRA, HLTF, HM13, HMBOX1, HMBS, HMG20B, HMGN2, HMGN5, HMGXB4, HMOX2, HNRNPC, HNRNPDL, HNRNPH1, HOMEZ, HOOK2, HPS1, HSD11B1L, HSF4, HSPBP1, HYCC2, HYI, ICMT, ICOSLG, IDE, IDH3G, IDUA, IFI16, IFI27L1, IFT122, IFT172, IFT27, IFT54, IGF2BP2, IGFLR1, IKBKB, IKZF5, IL18BP, IMMP1L, IMMT, IMPDH1, INCENP, INF2, ING5, INO80E, INPP5B, INPP5K, INTS11, INTS13, INTS6L, IPO13, IQSEC1, IQSEC2, IRAK4, IRF3, IST1, ITGAX, ITGB1BP1, ITGB1BP2, ITM2C, ITPRID2, ITSN1, JADE2, JMJD7-PLA2G4B, KAT2A, KAT5, KAT6A, KATNA1, KATNB1, KATNIP, KCNAB2, KCTD20, KCTD9, KDM4B, KDM6A, KDM7A, KIAA1191, KIF13A, KIF23, KIFC3, KIZ, KLC1, KLHDC10, KLHL17, KLHL2, KLHL24, KLK13, KMT2A, KMT5C, KPNA1, KPNA5, KRABD4, KREMEN1, KRI1, KRIT1, KSR1, L3MBTL2, LARP4, LBR, LCMT1, LDLRAP1, LEF1, LEPR, LEPROT, LETMD1, LGALS12, LGALS8, LIMK2, LMO2, LPIN1, LRBA, LRCH3, LRCH4, LRP8, LRRC20, LRRC23, LRRC56, LRRC8B, LRRCC1, LRRFIP1, LRRFIP2, LSM14B, LSR, LTB4R2, LTBP4, LUC7L, LUC7L3, LYPLAL1, LYSMD4, LZTFL1, MACROH2A1, MAD2L1, MAMDC4, MAN2A2, MAN2C1, MAP2K7, MAP3K12, MAP3K7, MAP4K4, MAPDA, MAPK12, MAPK15, MAPKAP1, MAPKAPK3, MAPT, MARK2, MARK3, MATR3, MBD1, MBTD1, MCOLN1, MEAK7, MECOM, MED16, MED24, MED31, MEF2B, MEGF8, MEIS2, METTL14, METTL22, METTL23, METTL26, METTL6, METTL8, MFF, MFSD11, MFSD12, MFSD2B, MGA, MGAT5, MGRN1, MIA2, MIB2, MICAL3, MICOS10, MICOS10-NBL1, MIER2, MIGA2, MILR1, MINDY1, MIPOL1, MITD1, MIX23, MKI67, MKNK2, MKS1, MLLT10, MLX, MMAB, MMS19, MNMIP1, MOCS1, MPDU1, MPDZ, MPHOSPH9, MPI, MPND, MPPE1, MPRIP, MPV17, MPZ, MR1, MRNIP, MRPL33, MRPL48, MRPL55, MRPS18C, MRPS2, MRPS25, MRPS35, MRRF, MSANTD2, MSH5, MSTO1, MTA1, MTCP1, MTDH, MTERF4, MTFR1L, MTG1, MTMR1, MTRF1, MTRF1L, MTRR, MTSS2, MUTYH, MXRA8, MYB, MYCBP, MYCBP2, MYL12A, MYL6, MYL9, MYLK3, MYO18A, MYO18B, MYO19, MYO9B, MYRF, N4BP2, NABP1, NADSYN1, NAE1, NAP1L4, NAPA, NAPRT, NASP, NBEAL2, NBPF15, NCAPG2, NCOA4, NCOA6, NCOR1, NCOR2, NCR3, NDE1, NDEL1, NDRG2, NDUFA3, NDUFA7, NDUFAF1, NDUFB8, NDUFS7, NDUFS8, NDUFV3, NECAB3, NEIL2, NELFE, NEURL4, NFATC2, NFATC3, NFRKB, NGLY1, NICN1, NIPA2, NKG7, NME6, NOD1, NOL12, NOP2, NOTUM, NPAS1, NPHP4, NPIPA1, NPIPA5, NPIPB4, NPM1, NPRL3, NQO2, NR1H3, NR2C2, NRM, NSD2, NT5C, NT5C3B, NT5DC4, NTAN1, NTAQ1, NTRK1, NUB1, NUDT13, NUDT2, NUDT22, NUMA1, NUP214, NUP58, NUP62, NUP98, NVL, OBSCN, ODAD1, OGFOD2, OGFOD3, OGG1, OMA1, ORAI2, ORAI3, ORC3, OSBPL3, OSBPL6, OSGEPL1, OTX1, OXCT1, OXR1, P2RX1, P4HA1, P4HA2, PABPC1, PABPC1L, PACRGL, PAEP, PALS1, PAM16, PANK1, PAPLN, PAQR3, PAQR6, PARP12, PARPBP, PAXX, PCID2, PCM1, PCNX3, PCSK4, PCSK7, PCSK9, PCTP, PDCD10, PDCD2L, PDCD6, PDE4DIP, PDK1, PDLIM7, PDPR, PEX11G, PFDN5, PFKFB2, PGAP2, PGAP3, PGGHG, PGM3, PHACTR4, PHB2, PHC1, PHF20L1, PHF5A, PHF6, PHF8, PHKA2, PHKB, PHKG2, PHLPP2, PHPT1, PHYKPL, PI4KA, PI4KB, PIBF1, PICALM, PIEZO1, PIF1, PIGC, PIGF, PIGL, PIGO, PIGQ, PIKFYVE, PILRB, PIMREG, PIP5K1C, PISD, PITPNM2, PKD1, PKIG, PKM, PKP4, PLA2G6, PLAGL1, PLCB2, PLD3, PLEKHA4, PLEKHA5, PLK4, PLSCR1, PML, PMM2, PMS1, PMS2, PNCK, PNPLA6, POC1A, POC1B, POGLUT1, POLB, POLDIP3, POLK, POLL, POLM, POMT1, POMT2, POMZP3, PORCN, PPCDC, PPFIA1, PPHLN1, PPIA, PPIL3, PPIP5K1, PPIP5K2, PPM1N, PPOX, PPP1R12A, PPP1R12B, PPP1R12C, PPP1R37, PPP1R3E, PPP1R7, PPP2R5A, PPP3CB, PPP4C, PPP6R2, PPP6R3, PRAME, PRC1, PRDM15, PREX1, PRG2, PRICKLE4, PRKAB2, PRKAG1, PRKCB, PRKRIP1, PRMT5, PRMT7, PROSER3, PRR3, PRR5, PRRT1, PRSS16, PRUNE1, PRX, PSMA4, PSME2, PSME3IP1, PSMG1, PSRC1, PSTK, PTAR1, PTBP2, PTK2, PTK2B, PTPN18, PTPRC, PTS, PUM1, PUS1, PUS3, PVR, PXMP4, PXN, PYCARD, QTRT1, R3HCC1L, R3HDM1, RAB11FIP1, RAB28, RAB3IP, RAB5IF, RAB6A, RABGAP1L, RAD17, RAD51AP1, RAD51D, RAD9A, RADIL, RALGAPB, RALGPS1, RALY, RANBP2, RAP1GAP, RASA2, RASSF1, RASSF7, RBL1, RBM11, RBM33, RBM39, RBM42, RBM5, RC3H1, RCCD1, REDIC1, REPIN1, REPS1, RER1, RERE, RETREG3, REV1, REV3L, REX1BD, RFC2, RFESD, RFNG, RFX1, RGL2, RHBDD1, RHBDF1, RHD, RHOBTB3, RHOH, RHPN1, RIF1, RIPOR3, RMDN3, RMP64, RNASE1, RNASET2, RNF138, RNF146, RNF207, RNF213, RNF216, RNF32, RNH1, RNMT, RNPS1, RO60, ROGDI, RPH3AL, RPL10A, RPL18A, RPL23, RPL35A, RPL7L1, RPP21, RPRD1A, RPS24, RPS6KL1, RPS7, RPS9, RRBP1, RTCA, RTF2, RTN2, RWDD2B, RWDD3, RXYLT1, RYR1, S100A13, SAGE1, SAMD4A, SANBR, SAP130, SARAF, SAT2, SAXO2, SBF1, SCARB1, SCIN, SCLY, SCMH1, SDCCAG8, SDF2, SDR39U1, SEC22A, SEC22C, SEC31B, SECISBP2, SELENBP1, SEMA4B, SEMA4C, SEMA6C, SENP5, SENP6, SEPSECS, SERBP1, SERHL2, SERPINH1, SESTD1, SETD5, SETD9, SETX, SF1, SFXN5, SGO1, SGSH, SGSM2, SGSM3, SH2B1, SH2D3A, SH3BP2, SH3GLB2, SHFL, SHOX2, SHTN1, SIK3, SIN3B, SIVA1, SKIC2, SKP1, SLC12A5, SLC12A6, SLC12A9, SLC16A5, SLC22A4, SLC22A5, SLC25A36, SLC25A37, SLC25A39, SLC25A42, SLC2A11, SLC2A8, SLC33A2, SLC35F6, SLC35H1, SLC37A3, SLC38A1, SLC38A6, SLC38A9, SLC43A1, SLC4A7, SLC66A1, SLC66A2, SLC66A3, SLC67A1, SLC68A1, SLC6A6, SLC7A11, SLC9A5, SLCO2B1, SLCO4A1, SLMAP, SLU7, SLX4, SMARCC2, SMARCE1, SMC5, SMIM19, SMIM7, SMOC2, SMYD5, SNAPIN, SNRPB, SNU13, SNX17, SNX5, SOCS7, SOD2, SORBS3, SOX6, SPART, SPATA20, SPATS2, SPCS2, SPEG, SPIDR, SPPL2A, SPTA1, SPTAN1, SPTBN2, SREK1, SRP19, SRPK2, SRSF4, SSBP4, SSR4, SSX2IP, SSX3, ST3GAL3, ST6GAL1, ST6GALNAC1, ST6GALNAC4, ST7, STAM2, STAP2, STARD3NL, STARD4, STAU2, STEAP1B, STIL, STK36, STK40, STRADA, STRN4, STUB1, STX16, STX17, STX18, STXBP5, STYXL1, SUGP2, SUMF2, SUN1, SYCP2L, SYNE3, SYNJ2, SYNRG, SYP, SYVN1, TAF1A, TAF1C, TAF1D, TAF6, TANGO2, TANK, TARBP1, TASOR, TASOR2, TBC1D12, TBC1D14, TBC1D23, TBC1D31, TBC1D5, TBC1D7, TBL1X, TCAIM, TCEA2, TCF25, TCF3, TCF7, TCIRG1, TCOF1, TDP1, TEAD2, TEAD4, TEDC1, TEDC2, TEPSIN, TEX15, TEX30, TFDP1, TFPI, TGFBR1, THADA, THOC2, THOC5, THTPA, THUMPD3, TIA1, TIAL1, TIRAP, TJAP1, TKFC, TLK2, TM2D1, TM4SF19, TMBIM1, TMBIM6, TMC6, TMCC1, TMEM106C, TMEM107, TMEM126A, TMEM127, TMEM129, TMEM143, TMEM145, TMEM14B, TMEM14C, TMEM150A, TMEM175, TMEM214, TMEM217, TMEM218, TMEM222, TMEM234, TMEM247, TMEM25, TMEM267, TMEM273, TMEM39B, TMEM52, TMEM53, TMEM8B, TMEM91, TMEM94, TMEM98, TMPRSS4, TMTC4, TMX2, TNK2, TNNT1, TNRC6B, TNRC6C, TOM1L1, TOM1L2, TOP3A, TOP3B, TOP6BL, TOPBP1, TPCN2, TPM1, TPP2, TRA2A, TRABD, TRAF4, TRAIP, TRAPPC13, TRAPPC14, TRAPPC6A, TREX2, TRIM35, TRIM37, TRIM6-TRIM34, TRIM65, TRMT1, TRMT10B, TRMT13, TRMT2B, TROAP, TRPT1, TSC22D2, TSC22D4, TSEN15, TSKS, TSLIG1, TSNARE1, TSPAN17, TSPAN18, TSPAN32, TSPAN4, TTC12, TTC3, TTF1, TTI1, TTLL3, TUBE1, TUT4, TXNL4A, TYMP, U2AF1, U2AF1L4, UBE2H, UBE2J2, UBE2V1, UBE3B, UBL5, UBOX5, UBQLN1, UBXN11, UBXN2B, UCKL1, UFD1, UIMC1, ULK3, UNC50, UNK, UNKL, UPF3A, UPP1, UQCC1, URI1, USP15, USP19, USP21, USP31, USP34, USP40, USP54, USPL1, UXS1, VAMP1, VAPB, VEGFA, VEZT, VPS11, VPS26C, VPS28, VPS29, VSIG10L, VWDE, WASF1, WASHC4, WBP1, WDPCP, WDR11, WDR19, WDR27, WDR4, WDR41, WDR45, WDR53, WDR73, WDR90, WIPF1, WIZ, WNK1, WRAP73, WWP2, XRCC3, XRN1, XRRA1, YIPF1, YJEFN3, YKT6, YPEL5, YTHDC2, YY1AP1, ZBTB48, ZBTB7B, ZC3H11A, ZC3H4, ZCCHC17, ZCCHC8, ZDHHC16, ZDHHC19, ZDHHC3, ZDHHC4, ZFAND5, ZFAND6, ZFYVE19, ZFYVE26, ZFYVE27, ZFYVE28, ZGRF1, ZKSCAN3, ZMIZ2, ZNF10, ZNF107, ZNF160, ZNF189, ZNF195, ZNF232, ZNF236, ZNF250, ZNF254, ZNF257, ZNF263, ZNF274, ZNF280D, ZNF320, ZNF333, ZNF33A, ZNF341, ZNF37A, ZNF384, ZNF395, ZNF436, ZNF440, ZNF468, ZNF493, ZNF496, ZNF512, ZNF518B, ZNF557, ZNF558, ZNF561, ZNF618, ZNF620, ZNF638, ZNF655, ZNF680, ZNF691, ZNF692, ZNF695, ZNF7, ZNF706, ZNF707, ZNF711, ZNF717, ZNF74, ZNF75A, ZNF76, ZNF761, ZNF765, ZNF775, ZNF782, ZNF789, ZNF791, ZNF821, ZNG1A, ZNG1B, ZNG1E, ZNHIT1, ZRANB2, ZSCAN12, ZSCAN25, ZSWIM7, ZWINT, ZXDC, ZZEF1
Column: NIHMS1857929-supplement-5.xlsx-SF3B1_GENO_Diff_AS-Unnamed_2
Caption: expected downregulation of STAT3 target genes, such as IL6R, FOS, and IRF4, among others (**Table S4**)

Paper: PMC9994853 (part 1 of 3)
